Source: Rummagene, which extracts columns of genes from supplementary tables. Genes are given as human symbols even where the study used another organism, and not in the table's order.

Genes (840): ABCB9 ABLIM1 ACADVL ACAP1 ACTG1 ADAM28 ADAM8 ADIPOR1 ADK AFF3 AIF1 AKNA ALDOA ALG5 ALOX5 ANAPC11 ANP32E ANTKMT ANXA1 ANXA2 ANXA4 ANXA5 ANXA6 AP1S2 APLP2 AQP3 ARF4 ARF6 ARFGAP2 ARFGAP3 ARHGAP17 ARHGAP24 ARHGAP25 ARHGAP4 ARHGAP45 ARHGDIB ARHGEF1 ARHGEF2 ARID4B ARID5B ARL4A ARPC1B ARPC3 ARPC5L ATM ATOX1 ATP2A3 ATP2B1 ATP5F1A ATP5F1B ATP5F1C ATP5F1D ATP5F1E ATP5IF1 ATP5MC1 ATP5MC2 ATP5MC3 ATP5ME ATP5MF ATP5MG ATP5MJ ATP5MK ATP5PB ATP5PD ATP5PF ATP5PO ATP6V0B ATP6V1G1 AURKAIP1 B4GALT1 B4GALT3 BACH2 BANK1 BBX BCAS4 BCL10 BCL11A BCL2 BCL7A BICD2 BIN1 BIRC3 BLCAP BLK BLNK BLOC1S2 BLVRB BOLA3 BRD2 BRK1 BSG BTG1 BTG2 BTK C12orf75 C16orf54 C1orf162 CALHM6 CALR CALU CAMK1D CAMK2D CANX CAP1 CAPG CAPN2 CASP3 CCDC167 CCL5 CCND2 CCND3 CCNG2 CCNI CCR6 CCR7 CCS CD19 CD1C CD22 CD24 CD27 CD320 CD37 CD38 CD3E CD40 CD48 CD52 CD59 CD63 CD69 CD72 CD74 CD79A CD79B CD82 CD83 CD99 CDCA7L CDK5RAP3 CDV3 CFLAR CHD7 CHLSN CHMP7 CIAO2A CIITA CIRBP CISD2 CITED2 CKAP4 CLASRP CLEC17A CLEC2D CLINT1 CLK1 CLMB CLPTM1L CNBP CNN2 CNOT7 CNTNAP2 CNTRL COL19A1 COMMD6 COPB2 COPE COPS9 CORO1A COX5A COX6A1 COX6B1 COX6C COX7A2 COX7B COX8A COXFA4 CRELD2 CRIP1 CRLF3 CSK CSRNP1 CST3 CSTB CTSB CTSC CXCR4 CXCR5 CXXC5 CYB561A3 CYBC1 CYFIP2 CYRIB DAD1 DARS1 DAZAP2 DBNDD1 DBNL DCK DCPS DDAH2 DDIT4 DDOST DDX3Y DDX5 DEGS1 DENND1C DERL1 DERL3 DNAJB11 DNAJC1 DNAJC3 DOP1B DSTN DUSP1 EAF2 EAPP EBF1 EEF1A1 EEF1G EEF2 EIF1 EIF1AY EIF1B EIF2S2 EIF2S3 EIF3D EIF3L EIF4A2 ELL2 ELOB ELOVL5 ENO1 ERGIC3 ERLEC1 ERN1 ETS1 EVI2B EVL EZR FABP5 FADS3 FAM117B FAM3C FCER1G FCER2 FCHO1 FCHSD2 FCMR FCRL1 FCRL2 FCRL3 FCRL5 FCRLA FDFT1 FGD2 FKBP11 FKBP2 FKBP5 FLI1 FLOT2 FNDC3B FOS FOXN3 FOXO1 FOXP1 FUS FXYD5 FYB1 GABPB1 GAPDH GAPT GAS6 GDI1 GGA2 GIMAP7 GLCCI1 GLIPR1 GLO1 GLRX GLRX5 GMPPA GMPPB GNAS GNG5 GPR18 GPR183 GPSM3 GPX1 GSAP GSPT1 GUCD1 GUK1 GYG1 GYPC H1-2 H1-3 H1-4 H2AC6 H2AZ1 H2AZ2 H3-3A H3-3B H4C3 HBA2 HBB HCST HDAC1 HDAC9 HDLBP HERPUD1 HHEX HIP1R HLA-A HLA-B HLA-DMA HLA-DMB HLA-DOA HLA-DOB HLA-DPA1 HLA-DPB1 HLA-DQA1 HLA-DQB1 HLA-DRA HLA-DRB1 HLA-DRB5 HLA-E HLA-F HM13 HMGA1 HMGB2 HNRNPA0 HNRNPA1 HNRNPAB HNRNPDL HSP90B1 HSPA13 HSPA5 HSPD1 HVCN1 HYOU1 ID3 IDH2 IER2 IER5 IFITM1 IFITM3 IFNGR2 IGLL5 IKZF1 IKZF3 IL16 IL2RG IL32 IL4R IQGAP2 IRAG2 IRF1 IRF4 IRF8 ISG20 ISOC2 ITFG2 ITGB2 ITM2C ITSN2 JCHAIN JPT1 JUN JUNB JUND KCNG1 KDELR1 KDELR2 KIAA0040 KLF2 KLF6 KMO KMT2E KRTCAP2 KYNU LAIR1 LAPTM5 LARGE2 LAT2 LBH LCN8 LDHA LDHB LGALS1 LGALS3 LGALS9 LHPP LILRB4 LIMD2 LIME1 LMAN1 LMAN2 LMBRD1 LRPAP1 LRRC59 LSM10 LSP1 LTA4H LTB LY86 LYN LYSMD2 LYZ MACROH2A1 MAN1A1 MANF MAP3K1 MAP3K8 MAP4K1 MARCKS MARCKSL1 MARF1 MAT2B MBD4 MBNL1 MDM2 MEF2C MESD METTL8 MICOS10 MIF MLEC MPC1 MPEG1 MPST MS4A1 MT-ATP8 MT-CO1 MT-CYB MT-ND5 MT2A MTDH MTHFD2 MTSS1 MX1 MYADM MYCBP2 MYDGF MYL12B MYO1G MZB1 NANS NBPF14 NCF1 NCF4 NCKAP1L NCOR1 NCR3 NDUFA1 NDUFA3 NDUFA6 NDUFAB1 NDUFB1 NDUFB10 NDUFB11 NDUFB4 NDUFB6 NDUFS5 NDUFS6 NFATC3 NFKB1 NFKB2 NFKBIA NFKBID NHERF1 NIBAN3 NICOL1 NKG7 NOP53 NR1H2 NR3C1 NSD3 NT5C NUCB1 NUCB2 ODC1 OFD1 ORAI2 ORMDL3 OSBPL10 OSER1 OST4 OSTC OTUD1 P2RY8 P4HB PABPC1 PACS1 PARP10 PARP14 PARVG PAX5 PCBP2 PCIF1 PDCD4 PDCD6 PDIA3 PDIA4 PDIA6 PDLIM1 PDXK PEBP1 PFDN5 PFKL PGAM1 PGD PHACTR1 PHPT1 PIK3CD PIM1 PIM2 PIP4P1 PKIG PKM PLAC8 PLD4 PLEKHA2 PLEKHF2 PLEKHG1 PLPP5 PNISR PNN PNOC PNPLA8 PNRC1 POLD4 POLR2J3 POLR2L POMP POU2F2 PPA1 PPDPF PPIB PPM1G PPM1K PPP1R15A PPP3CA PPP3CC PRCP PRDM1 PRDX1 PRDX2 PRDX3 PRDX4 PRDX5 PREB PRELID1 PRKCB PRR13 PRRC2B PRRC2C PSMB2 PSMB3 PSMB6 PSMB9 PSMD8 PSME2 PTPN6 PTPRC PTPRCAP PTTG1 PXK QRSL1 RAB5IF RABAC1 RACK1 RALGPS2 RASGRP2 RBCK1 RBIS REEP5 REL RELB REXO2 RFX5 RHEX RHOH RIN3 RIPOR1 RIPOR2 RNASEH2B RNASET2 RNF141 ROMO1 RPAIN RPL10 RPL10A RPL11 RPL13A RPL15 RPL17 RPL18 RPL18A RPL19 RPL22 RPL23A RPL26 RPL27 RPL29 RPL3 RPL30 RPL32 RPL34 RPL35A RPL4 RPL6 RPL9 RPLP0 RPN1 RPN2 RPS10 RPS11 RPS12 RPS14 RPS15A RPS16 RPS17 RPS20 RPS23 RPS25 RPS26 RPS27 RPS27A RPS27L RPS4X RPS4Y1 RPS5 RPS6 RPS7 RPS9 RPSA RRAS2 RRBP1 RTN3 RUBCNL S100A10 S100A11 S100A12 S100A4 S100A6 S100A8 S100A9 S1PR1 SAMHD1 SAR1B SDF2L1 SEC11C SEC13 SEC14L1 SEC24D SEC61A1 SEC61B SEC61G SELENOK SELENOS SELL SELPLG SEMA4B SEPTIN7 SERP1 SESN1 SF1 SF3A1 SH3BGRL SH3BP5 SHISA5 SIPA1L3 SKAP2 SLAMF6 SLAMF7 SLC25A37 SLC25A39 SLC25A45 SLC25A5 SLC35B1 SLC38A2 SLC38A5 SLC39A7 SLC44A2 SMAD3 SMAP2 SMC4 SMIM14 SNAP23 SNRPN SNX10 SNX2 SNX22 SNX29 SNX3 SP100 SP110 SP140 SPATS2 SPCS1 SPCS2 SPCS3 SPIB SPN SRA1 SRGN SRM SRPRA SRPRB SRRM2 SRSF1 SRSF7 SRSF9 SSBP2 SSR1 SSR2 SSR3 SSR4 STAG3 STAT6 STIM2 STK17A STMN1 STOML2 STRBP STT3A STX7 SUB1 SUN2 SWAP70 SYK SYNGR2 SYPL1 SYTL1 TAF15 TAGAP TALDO1 TAPBP TBC1D10C TBC1D5 TCF4 TCL1A TCTN1 TECR TENT5C TGFBR2 TIMM17A TIMM8B TIMP1 TKT TLE5 TLR10 TM9SF2 TMBIM6 TMED10 TMED2 TMED9 TMEM154 TMEM208 TMEM258 TMSB4X TNFRSF13C TNFRSF14 TNFRSF17 TNIP1 TNRC6B TOMM7 TOP1 TOR3A TPI1 TPM4 TPP2 TPST2 TRABD TRAF3IP3 TRAF5 TRAM1 TRIM22 TRIM38 TSC22D3 TSPAN13 TSPAN3 TSPYL1 TSTD1 TTN TUBA1A TUBA1B TUBB4B TXN TXNDC11 TXNDC15 TXNDC5 TXNIP TYROBP UAP1 UBA1 UBA7 UBAC2 UBC UBE2G1 UBE2J1 UBE2L6 UBE2S UCP2 UFD1 UFM1 UNC119 UQCR11 UQCRH UQCRQ USO1 USP48 UTY UVRAG VAMP2 VCAN VCP VDAC1 VIM VPREB3 VSIR WASHC4 WBP2 WDFY4 WSB1 XAF1 XBP1 YBX1 YBX3 YIF1A YPEL5 YWHAE ZBTB20 ZBTB38 ZCCHC7 ZFP36 ZFP36L1 ZNF593 ZYX
Column: 41467_2026_70466_MOESM4_ESM.xlsx-Fig_1d-DEG_Bcells_AS_vs_HC

Genes (1354): ABCC3 ABCC4 ABHD14B ABHD16A ABI1 ABLIM1 ABO ABRACL ACADVL ACAP1 ACP1 ACRBP ACTR3B ACVR1 ADAM8 ADD1 ADD3 ADGRE5 ADGRG1 ADI1 AGTRAP AHCTF1 AHNAK AIG1 AK3 AKAP13 AKAP19 AKAP9 AKIRIN2 AKNA AKR7A2 ALAS2 ALDOA ALOX5AP AMD1 AMIGO2 ANAPC11 ANAPC5 ANKRD10 ANKRD11 ANKRD12 ANKRD44 ANXA1 ANXA2 ANXA5 ANXA6 AP1S2 AP2B1 AP2S1 APBB1IP APEX1 APMAP APOBEC3C APOBEC3G ARF1 ARF4 ARF6 ARFGAP2 ARG2 ARGLU1 ARHGAP15 ARHGAP21 ARHGAP25 ARHGAP30 ARHGAP4 ARHGAP45 ARHGAP9 ARHGEF1 ARHGEF3 ARID1A ARID4B ARL2 ARL4C ARL5A ARPC1B ARPC5 ARRB1 ASAH1 ASB8 ATF4 ATF6B ATF7IP ATM ATOX1 ATP5F1B ATP5F1D ATP5F1E ATP5MC2 ATP5MC3 ATP5MF ATP5MG ATP5MJ ATP5MK ATP5PB ATP5PF ATP6AP1 ATP6AP2 ATP6V0B ATP6V0C ATP6V0E1 ATP6V1E1 ATP9A AZIN1 B4GALT1 BAG1 BAX BAZ2A BBLN BBX BCAP31 BCL11B BCL2L1 BCR BEND2 BET1 BEX3 BICD2 BIN2 BMP6 BNIP2 BNIP3L BPTF BRD2 BRD3 BRD4 BRK1 BRWD1 BSCL2 BSDC1 BSG BST2 BTBD6 BTG1 BTG2 BTK BTN3A1 BTN3A2 BUB3 BZW1 C12orf57 C12orf76 C16orf54 C18orf32 C19orf33 CA2 CABP5 CALD1 CALM1 CALM2 CALR CALU CAMTA1 CANX CAPN1 CAPNS1 CARD19 CARD8 CASP3 CASP8 CAST CAVIN2 CCDC85B CCDC88C CCDC92 CCL4 CCL5 CCNDBP1 CCNL1 CCPG1 CCT3 CD151 CD164 CD2 CD247 CD36 CD3D CD3E CD3G CD44 CD46 CD48 CD52 CD53 CD6 CD63 CD68 CD69 CD7 CD74 CD82 CD84 CD9 CD99 CDC25B CDC40 CDC42SE1 CDC42SE2 CDK17 CDK2AP2 CDKN1A CDKN1B CDYL CENPT CERS2 CETP CFL1 CFLAR CGRRF1 CHD2 CHD9 CHMP6 CHURC1 CIRBP CLDN5 CLEC1B CLEC2B CLEC2D CLIC1 CLIC3 CLINT1 CLTA CLTB CMC2 CMIP CMTM5 CNBP CNN2 CNPPD1 CNPY3 CNST COMMD6 COMT COPA COPE COPS5 COPS9 CORO1A CORO1B CORO1C COTL1 COX17 COX6A1 COX7A2 COX8A COXFA4 CPQ CRAT CREG1 CRIP1 CRKL CRLF3 CSDE1 CSK CSRP1 CST3 CST7 CTDNEP1 CTDSP1 CTDSP2 CTNNB1 CTSA CTSB CTSC CTSS CTSW CTTN CWC15 CX3CR1 CXCL5 CYB5R3 CYCS CYFIP2 CYTH1 CYTIP DAAM1 DAB2 DAD1 DAP DAPP1 DAZAP2 DBI DBNL DCAF5 DCK DCP2 DCTN2 DDOST DDX17 DDX24 DDX46 DDX5 DDX6 DEF6 DENND4C DHX36 DIAPH1 DLST DNAJB1 DNAJB6 DNAJC4 DNAJC9 DNM3 DOCK10 DOCK8 DOK1 DOK2 DOK3 DPM3 DPYD DRAP1 DSE DSTN DUSP1 DUSP3 DYNLT3 EAPP ECE1 EEF1A1 EEF1B2 EEF1D EEF1G EFHD2 EFTUD2 EGFL7 EGLN3 EHD1 EHD3 EIF1 EIF1AY EIF2B2 EIF2S3 EIF3A EIF3E EIF3F EIF3G EIF3K EIF3M EIF4E EIF5 ELF1 ELMO1 ELOB ELOC ELOVL7 EMB ENKUR ENSA EPB41 EPC1 EPOR EPS15L1 ERBIN ESYT1 ETS1 ETV6 EVL EWSR1 EZR FAAP20 FAH FAM110A FAM177A1 FAM89B FAU FAXDC2 FBL FBXO7 FBXW5 FCER1G FCGR2A FCGR3A FCMR FCRL6 FERMT3 FGD3 FGFBP2 FHL1 FIP1L1 FIS1 FKBP1B FLI1 FLNA FLOT1 FLT3LG FMNL1 FNBP1 FNBP1L FNBP4 FOXO3 FRMD3 FRYL FTH1 FTL FUNDC2 FUS FYB1 FYN G3BP1 G3BP2 GABARAPL2 GADD45A GADD45GIP1 GAPDH GATA1 GBP5 GCC2 GDI2 GET1 GET3 GFI1B GGNBP2 GHITM GIMAP4 GIMAP7 GLG1 GLIPR2 GLRX GLRX5 GLUD1 GLUL GLYR1 GMFG GMIP GMPR2 GNA15 GNAQ GNAS GNAZ GNB5 GNG11 GNG2 GNLY GNPTAB GOLGA2 GOLGA4 GOLPH3 GP9 GPAA1 GPI GPR108 GPS2 GPX1 GPX4 GRAP2 GRHL1 GRINA GRN GSK3B GSN GSTM4 GSTO1 GTPBP2 GUCY1A1 GUCY1B1 GUK1 GYPC GZMA GZMB GZMH GZMM H1-2 H1-4 H2AC6 H2AJ H2AZ1 H2BC11 H3-3A H3-3B H3C10 HBA1 HBA2 HBB HBD HBE1 HBP1 HCLS1 HCST HDAC5 HEMGN HERC1 HEXIM1 HGD HIGD2A HLA-A HLA-B HLA-C HLA-DPB1 HLA-DRA HLA-DRB1 HLA-E HMG20B HMGB1 HNRNPA0 HNRNPA1 HNRNPA2B1 HNRNPA3 HNRNPD HNRNPDL HNRNPF HNRNPK HNRNPU HOMER2 HOPX HP1BP3 HPCAL1 HPSE HSBP1 HSD17B11 HSP90AA1 HSP90AB1 HSPA8 HSPA9 HSPB1 HYI ICAM2 ICAM3 IDH2 IER2 IFITM1 IFITM2 IFITM3 IGBP1 IGFBP2 IK IKZF1 IL10RA IL2RG IL32 IL6ST IL7R IMP3 INAFM2 INF2 ING4 INSIG1 IQGAP1 IRF1 IRF2 ISCA1 ITFG1 ITGA2B ITGA4 ITGAL ITGAM ITGB1 ITGB2 ITGB3 ITGB7 ITM2A IVNS1ABP JAK3 JAM3 JUN JUNB JUND KANSL1 KAT6A KCNA3 KCNAB2 KCNK6 KCTD20 KDELR1 KDM2A KDM5A KIAA0513 KIF2A KIFAP3 KIFC3 KLF2 KLF6 KLF9 KLHDC8B KLRD1 KLRG1 KMT2C KMT2E KRT10 LAMTOR2 LAPTM4B LAPTM5 LASP1 LAT LBH LBR LCK LCOR LCP1 LCP2 LDLRAP1 LENG8 LEPROT LEPROTL1 LGALS1 LGALS12 LGALS3 LGALS3BP LHFPL6 LIMD2 LIMS1 LITAF LMNA LNPEP LPAR5 LPP LPXN LRBA LRRFIP1 LSM6 LSM7 LSM8 LSP1 LTAP1 LTB LTBP1 LUC7L2 LY6G5C LY6G6F LYAR LYN LYPLAL1 LYST LYZ MAD2L1BP MADD MAFG MAP1A MAP1LC3B MAP2K3 MAP3K7CL MAPKAPK2 MAPRE1 MAST4 MAT2B MATK MAVS MAX MBNL1 MBP MCL1 MCRIP1 MCUR1 MEA1 MEAF6 MECP2 MED10 MEIS1 MEPCE METTL22 MFAP3L MFNG MGLL MIGA2 MIMS2 MINDY1 MISP3 MKRN1 MLEC MLH3 MMD MMRN1 MOB2 MOB3C MORF4L1 MPHOSPH8 MPIG6B MPST MRFAP1 MRFAP1L1 MRPL18 MRPL20 MRPL37 MRPS18C MSANTD3 MSN MT-ATP8 MT-CO1 MT-ND2 MT-ND4 MT-ND4L MT-ND5 MT-ND6 MTMR14 MTPN MTRF1L MXD1 MYADM MYCBP2 MYH9 MYL12A MYL4 MYL6 MYL9 MYLK MYO1F MYO1G N4BP2L1 N4BP2L2 NAA38 NACA NAPA NBDY NBR1 NCK2 NCOA4 NCOA7 NDE1 NDFIP1 NDUFA1 NDUFA3 NDUFAB1 NDUFAF3 NDUFB10 NDUFB11 NDUFB2 NDUFB6 NDUFB9 NDUFS5 NDUFV1 NEMF NFATC2 NFATC3 NFE2 NFKBIA NHERF1 NICOL1 NIN NINJ1 NKG7 NKIRAS2 NKTR NLRC5 NME4 NOL7 NOMO1 NONO NOP53 NOSIP NPM1 NPTN NR3C1 NRGN NSD1 NSMCE3 NTAN1 NUCB1 NUCB2 NUCLEOLIN NUDT4 NUTF2 NXF3 OAZ1 OCIAD1 ODC1 OGT ORAI1 OSBP2 OSBPL8 OST4 OTUD5 P2RX1 P4HB PABPC1 PADI4 PAK2 PANX1 PARP1 PARVG PAXX PBX1 PBXIP1 PCM1 PCMT1 PCNP PCSK6 PCSK7 PDAP1 PDCD10 PDCD4 PDE4D PDGFA PDIA3 PDIA6 PDLIM1 PDLIM2 PDLIM5 PDZK1IP1 PEAR1 PF4 PF4V1 PFDN5 PGK1 PGRMC1 PHB2 PHF3 PHKB PI4KA PIK3IP1 PIK3R1 PITPNC1 PKIG PLAAT4 PLAC8 PLD3 PLEKHF1 PLEKHO1 PLOD2 PNISR PNMA1 PNN PNP PNPLA2 PNRC1 POLD4 POLR1D POLR2A POLR2E POLR2G POLR2L PPBP PPCS PPDPF PPIA PPM1A PPM1K PPM1L PPP1CC PPP1R12A PPP1R14A PPP1R15A PPP1R18 PPP1R2 PPP2R2D PPP2R5C PPP3CC PPP3R1 PPP4R3B PRDX5 PRDX6 PRELID1 PREX1 PRF1 PRKAR1B PRKCD PRKCH PRNP PROS1 PRRC2C PRSS23 PRTFDC1 PRUNE1 PSAP PSIP1 PSMB10 PSMB3 PSMB4 PSMB8 PSMB9 PSME2 PTBP1 PTBP3 PTCRA PTGDR PTGER4 PTGES3 PTGIR PTGS1 PTK2 PTMA PTMS PTPN1 PTPN12 PTPN18 PTPRC PTPRCAP PTPRJ PTTG1IP PURA PVALB PXN PYGL PYHIN1 QTMAN RAB10 RAB13 RAB1A RAB1B RAB24 RAB29 RAB30 RAB6B RAB8A RAB8B RABAC1 RACK1 RAD21 RAMP1 RAP1A RAP1B RAP2B RASA3 RASAL3 RASSF5 RBBP6 RBL2 RBM25 RBM3 RBM38 RBM39 RBMS1 RBPMS2 RCSD1 RESF1 REST REX1BD REXO2 RGCC RGS10 RGS18 RGS3 RGS6 RHOBTB1 RHOC RHOF RHOH RILPL2 RIPOR2 RMND5A RNASEH2C RNASEK RNASET2 RNF10 RNF11 RNF130 RNF149 RNF166 RNF167 RNF213 RNF24 RNH1 RNPEPL1 RNPS1 ROGDI RORA RPA1 RPL10 RPL10A RPL11 RPL12 RPL13 RPL13A RPL14 RPL15 RPL17 RPL18 RPL18A RPL19 RPL21 RPL22 RPL22L1 RPL23 RPL23A RPL24 RPL26 RPL27 RPL27A RPL28 RPL29 RPL3 RPL30 RPL31 RPL32 RPL34 RPL35 RPL35A RPL36 RPL36AL RPL37 RPL37A RPL39 RPL4 RPL41 RPL5 RPL6 RPL7 RPL7A RPL8 RPL9 RPLP0 RPLP2 RPN2 RPS11 RPS12 RPS13 RPS14 RPS15 RPS15A RPS16 RPS18 RPS19 RPS2 RPS21 RPS23 RPS24 RPS25 RPS26 RPS27 RPS27A RPS28 RPS29 RPS3 RPS3A RPS4X RPS5 RPS6 RPS6KA1 RPS7 RPS8 RPS9 RPSA RRAS RSF1 RSL1D1 RSL24D1 RSRC2 RSRP1 RSU1 RTN3 RUFY1 RUNX3 S100A12 S100A4 S100A8 S100A9 S1PR1 S1PR5 SAMD14 SAMD3 SAMHD1 SARAF SASH3 SAT1 SAV1 SAXO6 SCAF11 SCAND1 SCFD2 SCN1B SDHA SEC14L5 SEC62 SECISBP2L SELENON SELENOW SELPLG SEMA4D SENP6 SEPTIN2 SEPTIN7 SEPTIN9 SERF2 SERPINB1 SERPINB9 SETX SF1 SF3A1 SF3A2 SF3B1 SF3B2 SF3B4 SH3BGRL2 SH3BP1 SH3BP5 SH3GLB1 SIAE SIAH2 SKAP1 SKP1 SLA SLA2 SLBP SLC25A37 SLC25A39 SLC2A3 SLC35E1 SLC37A1 SLC40A1 SLC44A2 SLC50A1 SLC6A4 SLFN5 SLU7 SMARCA2 SMCHD1 SMIM1 SMIM12 SMIM3 SMIM5 SMOX SNAP23 SNAP29 SNCA SNN SNRNP40 SNRNP70 SNRPB SNRPD2 SNRPN SNX3 SNX9 SOD1 SOD2 SON SORL1 SP110 SPARC SPCS1 SPCS3 SPHK1 SPINT2 SPN SPNS1 SPOCD1 SPOCK2 SPON2 SPPL3 SPTSSA SPX SQSTM1 SRP14 SRP9 SRRM2 SRSF11 SRSF4 SRSF5 SRSF6 SRSF7 SRSF8 SRSF9 SSB SSBP1 SSBP2 SSBP3 SSBP4 SSH2 SSR2 SSR4 STAT1 STAT4 STIM1 STK10 STK17A STK17B STK24 STK38 STK4 STK40 STOM STON2 STRADB STRAP STRN4 STX11 STX4 SUN2 SUPT4H1 SUSD3 SWI5 SYNE1 SYNE2 SYTL1 SZRD1 TACC3 TAF10 TAF15 TAGAP TAL1 TAOK1 TAP1 TAPBP TAX1BP3 TBC1D10C TC2N TCEAL9 TCF25 TCF7 TCIRG1 TCTA TES TESC TESPA1 TFPI TGFB1I1 THAP11 THRAP3 TIMP1 TLE5 TLN1 TM2D2 TMBIM1 TMBIM6 TMC6 TMC8 TMED10 TMED8 TMEM123 TMEM140 TMEM14C TMEM158 TMEM185A TMEM219 TMEM258 TMEM40 TMEM63A TMEM70 TMEM87B TMEM91 TMOD3 TMSB10 TMSB4X TMX1 TNFAIP3 TNFAIP8 TNFRSF14 TNFSF4 TNRC6B TOMM20 TOMM5 TOMM7 TOX4 TPM1 TPP2 TPR TPST2 TRAF3IP3 TRAFD1 TRAPPC3L TRAPPC5 TREML1 TRIM22 TRIM58 TRIR TSC22D1 TSC22D3 TSC22D4 TSEN54 TSPAN18 TSPAN33 TSPO TST TTYH3 TUBA1A TUBA1B TUBA1C TUBA4A TUBA8 TUBB1 TUFM TWF2 TWSG1 TXNIP TYROBP UBA52 UBA7 UBAC2 UBALD2 UBB UBC UBE2D3 UBE2H UBE2J1 UBE2L3 UBE2R2 UBL3 UBL4A UBN1 UBR4 UBXN11 UBXN4 UFC1 UNC45A UPF3A UQCR11 UQCRH UQCRQ USF2 USP10 USP12 USP4 USP47 UTRN UXS1 VAMP2 VAMP3 VCL VDAC3 VHL VIL1 VIM VPS13A VPS13C VPS29 VPS37B VSIR VWA8 WAC WAS WBP1 WDR13 WDR26 WDR82 WFDC1 WIPF1 WIPI1 WIPI2 WRNIP1 WSB1 XBP1 XK XPNPEP1 XRN2 YBX1 YBX3 YIF1B YPEL2 YPEL3 YPEL5 YTHDF2 YWHAE YWHAQ YWHAZ YY1 ZAP70 ZBTB7A ZCCHC17 ZDHHC12 ZEB2 ZER1 ZFAND2B ZFAND3 ZFAND6 ZFP36 ZFP36L1 ZFP36L2 ZFYVE21 ZGLP1 ZMAT2 ZMAT3 ZNF185 ZNF207 ZNF24 ZNF580 ZNF706 ZNF800 ZYX
Column: 41467_2026_70466_MOESM4_ESM.xlsx-Fig_1d-DEG_megakaryocytes_AS_vs_HC

Genes (1002): AAMP ABI3 ABTB1 ACAP1 ACSL1 ACSL4 ACTG1 ADA2 ADAM10 ADAM8 ADAMTS2 ADAR ADD3 ADGRE5 ADM ADSS2 AGFG1 AGPAT2 AGTPBP1 AHNAK AIF1 AIP AKAP9 AKNA AKR1A1 AKT1 ALCAM ALDH1A1 ALKBH7 ALOX5 ALOX5AP ALPL AMD1 AMPD2 ANKRD12 ANKRD13D ANKRD44 ANP32A ANXA1 ANXA2 ANXA3 ANXA5 ANXA6 AOAH AP1S2 APEX1 APLP2 APMAP APOBEC3A APOL3 APOL6 APRT AQP9 ARAP1 ARF5 ARF6 ARHGAP17 ARHGAP25 ARHGAP27 ARHGAP4 ARHGAP45 ARHGAP9 ARHGEF1 ARHGEF10L ARHGEF2 ARL4C ARL8A ARLN ARPC4 ARPC5 ARRB1 ARRB2 ARRDC2 ASGR2 ASPH ATF7IP ATG16L2 ATG3 ATM ATP11B ATP2B1 ATP5F1A ATP5F1B ATP5F1C ATP5F1D ATP5F1E ATP5MC2 ATP5MC3 ATP5ME ATP5MF ATP5MG ATP5MJ ATP5MK ATP5PB ATP5PD ATP5PF ATP6V1B2 ATP6V1C1 ATP6V1G1 ATXN2L B2M B4GALT5 BASP1 BAZ1A BAZ2A BCAP31 BCL2A1 BCL3 BCL6 BEST1 BHLHE40 BID BLOC1S1 BRD2 BRI3 BRK1 BST2 BTF3 BTG1 BTG2 BTN3A1 BTN3A2 C11orf21 C16orf54 C5AR1 CABIN1 CALCOCO1 CALCOCO2 CALHM6 CALM1 CALM2 CALR CAMK1 CAMK1D CARD16 CARD9 CARS2 CASP1 CASP4 CASP8 CAST CBFA2T3 CBX3 CCDC69 CCDC88B CCL5 CCND3 CD14 CD151 CD163 CD300A CD300E CD302 CD33 CD36 CD37 CD4 CD44 CD46 CD52 CD53 CD55 CD63 CD68 CD74 CD82 CD86 CD93 CD99 CDC42EP3 CDC42SE1 CDK5RAP3 CDKN1C CEACAM4 CEBPB CES1 CFD CFL1 CFP CHCHD10 CHCHD7 CIB1 CIITA CIMAP1B CIRBP CITED2 CKAP4 CLEC12A CLEC2B CLEC4A CLEC4D CLEC7A CLU CMTM2 CNBP CNDP2 CNIH4 CNPY3 COMMD6 CORO1A CORO1B COX14 COX6C COX8A CPPED1 CPVL CR1 CREG1 CRISPLD2 CRTAP CSF1R CSF2RB CSF3R CSGALNACT2 CSNK1G2 CSRNP1 CST3 CST7 CTSA CTSB CTSD CTSS CX3CR1 CXCL8 CXCR2 CXCR4 CYBC1 CYP1B1 CYSLTR1 CYSTM1 CYTH1 CYTH4 DAPP1 DAZAP2 DBI DCAF7 DDAH2 DDT DDX24 DDX3X DDX5 DEF6 DENND1A DGLUCY DHRS4 DMXL2 DNAJB1 DNAJC15 DNAJC3 DNPEP DOCK5 DOCK8 DOK2 DPEP2 DRAM2 DRAP1 DSC2 DTX3L DUSP1 DUSP2 DUSP6 DYSF E2F2 EBPL EDF1 EEF1A1 EEF1D EEF1G EEF2 EID1 EIF1 EIF1AX EIF1AY EIF2AK2 EIF2S3 EIF3E EIF3G EIF3H EIF3L EIF3M EIF4A2 EIF4B ELOB EMB EMILIN2 ENO1 EPB41 EPSTI1 ERAP2 ERP29 ETFB ETS2 ETV6 EVL EXOSC4 F5 FABP5 FAM107B FAM110A FAM20A FAU FBXO9 FCER1G FCGR1A FCGR3A FCGR3B FCGRT FCN1 FFAR2 FGD2 FGL2 FIS1 FKBP5 FKBP8 FLOT2 FLT3 FMNL1 FOSB FOXN3 FPR1 FRAT2 FTH1 FTL FUOM FUS FXYD5 FYB1 G0S2 GABARAP GABBR1 GADD45A GALNT2 GAPDH GAPT GAS7 GASK1B GBA1 GBP1 GBP2 GBP4 GBP5 GCA GIMAP4 GIMAP7 GLIPR1 GM2A GNG5 GNLY GPBAR1 GPCPD1 GPSM3 GRINA GSR GSTK1 GSTO1 GSTP1 GYG1 H1-10 H1-2 H1-4 H2AC20 H2AJ H2AZ2 H3-3A H3-3B H4C3 HACD4 HBB HCLS1 HCST HDAC5 HEBP2 HIF1A HK3 HLA-A HLA-B HLA-C HLA-DMA HLA-DMB HLA-DPA1 HLA-DPB1 HLA-DQA1 HLA-DQB1 HLA-DRA HLA-DRB1 HLA-DRB5 HLA-E HLA-F HMGB2 HMGN2 HMGN3 HNMT HNRNPA0 HNRNPF HNRNPH1 HNRNPH3 HNRNPK HP HPGD HRH2 HSD17B11 HSH2D HSP90AB1 HSP90B1 HSPA1A HSPA6 HSPA8 HVCN1 HYCC2 ICAM1 ICAM3 IDS IER2 IER3 IER5 IFI35 IFI44 IFI6 IFIT2 IFIT3 IGFBP2 IGFBP7 IL10RA IL13RA1 IL1B IL1R2 IL32 IL4R IMP3 INPP5D IRAK3 IRF1 IRF2BP2 IRF5 IRF7 IRS2 ISCU ISG15 ISG20 ITGA4 ITGAL ITGAM ITGAX ITGB2 ITM2B ITPK1 JAK1 JAML JCHAIN JMJD1C JUN JUNB JUND KCNK6 KDM6B KIAA0040 KIAA0513 KLF10 KLF2 KLF4 KLHL2 KMT2E LAIR1 LAMTOR4 LAMTOR5 LAP3 LAT2 LBR LCP2 LDHA LGALS1 LGALS2 LGALS9 LILRA2 LILRA5 LILRB3 LILRB4 LIMD2 LIMK2 LIMS1 LITAF LMNA LMNB1 LPAR6 LPIN2 LRP10 LRPAP1 LRRC25 LRRK2 LSM10 LSP1 LST1 LTA4H LTB LY6E LY86 LYN LYSMD2 LYST MACROH2A1 MAN1A1 MAN2B1 MAP3K11 MAP4K4 MAPK14 MARCHF1 MARCKS MARCKSL1 MARCO MAT2B MBD2 MBNL1 MBOAT7 MBP MCEMP1 MCL1 MCTP2 MED25 MEF2C MEFV MEGF9 METTL9 MFNG MGRN1 MGST1 MICOS10 MICOS13 MID1IP1 MIDN MIF MLF2 MLLT6 MOB3A MPEG1 MPHOSPH8 MPP1 MS4A4A MS4A7 MSL3 MT-ATP6 MT-ATP8 MT-CO2 MT-ND4 MT-ND4L MT-ND5 MT2A MTARC1 MTDH MTMR11 MTX1 MX1 MX2 MXD3 MYCBP2 MYDGF MYL12A MYL6 MYO9B MZT2A MZT2B NAA38 NAAA NACA NACC2 NADK NAGK NAIP NAP1L1 NAPA NBPF10 NBPF14 NBPF19 NBPF26 NCF1 NCOA4 NDE1 NDUFA1 NDUFA3 NDUFB1 NDUFB2 NDUFB3 NDUFB6 NDUFB9 NDUFS5 NDUFV1 NECAP2 NEDD9 NFE2 NFKB2 NFKBIA NFKBIE NHERF1 NIBAN1 NIBAN2 NICOL1 NINJ1 NKG7 NLRP1 NME2 NME3 NMI NOP53 NPC2 NRROS NT5C NUB1 NUCLEOLIN OAS1 OAS2 OAS3 OAZ2 OGA OGFRL1 OGT OLIG1 OSGEP P2RY13 P4HB PABPC1 PACS1 PAG1 PAK1 PARP10 PARP12 PARP14 PARP8 PARVG PAXX PBX2 PCBP1 PCBP2 PCNX1 PCSK7 PDCD4 PDLIM2 PEA15 PELI1 PFDN5 PFKFB3 PGAM1 PGD PGK1 PGS1 PHC2 PHF20 PID1 PIK3R5 PILRA PIM1 PITPNA PKM PKN2 PLAAT4 PLAC8 PLAUR PLBD1 PLCB2 PLEC PLEK PLEKHO1 PLEKHO2 PLIN2 PLIN3 PLK3 PLP2 PLXNB2 PML PNISR PNRC1 POLR2J3 POR POU2F2 PPDPF PPIB PPIF PPM1F PPP1R15A PPP1R18 PPP1R9B PPP4R2 PPT1 PPTC7 PRDX5 PRELID1 PRKDC PRKX PRMT2IP PROK2 PRRC2A PSAP PSMA7 PSMB10 PSMB8 PSMB9 PSME1 PSME2 PTGER4 PTGS2 PTMA PTPN18 PTPN6 PYGL RAB11FIP1 RAB13 RAB24 RAB27A RAB31 RAB5IF RAB8A RABAC1 RABGAP1L RACK1 RAD23B RALBP1 RASSF1 RASSF4 RASSF5 RBCK1 RBP7 RCBTB2 REL RELB RERE RESF1 RETN RFLNB RGL4 RGS10 RGS19 RGS2 RHOC RICTOR RIPOR1 RIPOR2 RNASE2 RNASEK RNASET2 RNF10 RNF144B RNF146 RNF166 RNF19B RNF213 ROCK1 ROMO1 RPL10 RPL10A RPL11 RPL12 RPL13A RPL14 RPL15 RPL17 RPL18 RPL18A RPL19 RPL21 RPL22 RPL23A RPL24 RPL26 RPL28 RPL29 RPL3 RPL30 RPL32 RPL34 RPL35A RPL4 RPL41 RPL5 RPL6 RPL9 RPN2 RPS10 RPS11 RPS12 RPS13 RPS14 RPS15A RPS23 RPS24 RPS25 RPS27 RPS27A RPS4X RPS4Y1 RPS5 RSBN1L RSRP1 RTN3 RTN4 RUNX1 RUNX3 RXRA S100A10 S100A11 S100A12 S100A6 S100A8 S100A9 S100P SAMD9 SAMD9L SAMSN1 SAP30 SARAF SAT1 SAT2 SCIMP SCLT1 SCO2 SEC14L1 SEC61G SEC62 SECTM1 SELENOH SELENOK SELL SEMA4D SEPTIN7 SEPTIN9 SERF2 SERPINB1 SETX SF1 SF3A1 SGK1 SGMS2 SH2B3 SH2D3C SH3BGRL3 SH3BP1 SH3BP2 SH3GLB1 SHISA5 SIGLEC10 SIN3B SIPA1L1 SIVA1 SLA SLC11A1 SLC12A7 SLC16A7 SLC20A1 SLC25A24 SLC25A37 SLC25A5 SLC27A3 SLC2A3 SLC2A6 SLC38A2 SLC39A8 SLC44A2 SLC7A7 SLC9D1 SMCHD1 SMIM26 SNN SNRNP70 SNU13 SNX10 SNX3 SOCS3 SOD2 SORL1 SOS2 SP110 SPEN SPN SPSB3 SQLE SQOR SQSTM1 SRGN SRI SRPK1 SRRM2 SRSF5 SRSF7 SS18L2 SSR2 STAB1 STAT1 STAT2 STAT6 STING1 STK10 STK4 STK40 STOM STX10 STX11 STX3 STXBP2 SULF2 SULT1A1 SULT1B1 SUPT4H1 SYNE1 TACC3 TAGAP TAP1 TAP2 TAPBP TBC1D10C TBC1D9 TCF25 TENT5A TESC TGFB1 TGFBI TGFBR2 TIAM1 TIMP1 TIMP2 TLE5 TLR4 TMEM123 TMEM14C TMEM154 TMEM176A TMEM176B TMEM219 TMEM259 TMOD3 TMSB4X TNFAIP2 TNFAIP3 TNFRSF10C TNFRSF14 TNFRSF1B TNFSF10 TNFSF13B TPCN1 TPM3 TPM4 TPPP3 TPST2 TRAF3IP3 TRANK1 TRAPPC6A TREM1 TRIM21 TRIM22 TRIM56 TRIOBP TRIR TRMT1 TRMT6 TSC22D4 TSEN34 TSPAN32 TSPO TSPYL1 TUBA1A TXN TXNDC17 TXNIP TYMP TYROBP UBA7 UBB UBE2B UBE2D3 UBE2H UBE2J1 UBE2L6 UBN1 UBR4 UBXN1 UBXN11 UNC119 UPP1 UQCRQ UTRN VAMP2 VAMP5 VAPA VASP VCAN VIM VMP1 VNN2 WARS1 WBP2 WDR83OS WIPF1 XAF1 YPEL3 YWHAE ZBTB16 ZDHHC1 ZDHHC18 ZDHHC20 ZFP36 ZFP36L1 ZFP36L2 ZNF385A ZNF703 ZNF706 ZNFX1
Column: 41467_2026_70466_MOESM4_ESM.xlsx-Fig_1d-DEG_Monocytes_AS_vs_HC

Genes (216): ABLIM1 ADSS2 AHNAK AKNA ALOX5AP ANTKMT ANXA1 ANXA6 AQP3 ARHGAP45 ATM ATP5F1A ATP5F1B ATP5F1C ATP5F1D ATP5F1E ATP5IF1 ATP5MC1 ATP5MC2 ATP5MC3 ATP5ME ATP5MF ATP5MG ATP5MJ ATP5MK ATP5PB ATP5PD ATP5PF BAX BHLHE40 BIRC3 BTG2 C16orf54 CAMK4 CARD16 CCL4L2 CD27 CD53 CD81 CD82 CDC25B CIAO2B CIRBP CISH CLEC2D CXCR4 CYBA CYBC1 CYRIB DARS1 DDIT4 DDT DDX3Y DDX5 DNAJB1 DUSP1 EEF1G EIF1AY ERAP2 FAM174C FCMR FCRL3 FGFBP2 FKBP11 FKBP5 FLNA FLT3LG FOS FOXP1 FYB1 GBP2 GIMAP1 GNAS GPR183 GYPC GZMB GZMK H1-10 H1-3 H1-4 H2AZ1 H2AZ2 H3-3A H3-3B H4C3 HBB HLA-B HLA-DQA2 HLA-DRB5 HLA-E HMGB1 ID3 IFITM1 IFITM3 IL10RA IL2RG ISG20 ITGA4 ITGAL JCHAIN JTB JUNB KDM5D KLF13 KLF6 LAPTM5 LAT LDHA LDHB LEF1 LGALS1 LIMD2 LTB MACF1 MCL1 MDFIC MICOS10 MICOS13 MIF MT-ATP6 MT-ATP8 MT-CO1 MT-CO2 MT-ND3 MT-ND4 MT-ND4L MT-ND5 MYADM MYH9 MYLIP MZT2B NELL2 NFATC3 NFKBIA NOSIP NPDC1 OGA PBXIP1 PCBP2 PFDN5 PIM1 PLAAT4 PLEC POLR1H PPP1R14B PPP1R15A PPP1R35 PRDM1 PRMT2 PRR13 PTGER4 PYURF RAB5IF RBIS RBL2 RESF1 RGCC RIN3 RPL17 RPLP0 RPS10 RPS17 RPS19 RPS26 RPS29 RPS3A RPS4Y1 RTF2 S100A8 S100A9 SARAF SDHA SEPTIN1 SEPTIN7 SHFL SLC25A37 SLC25A6 SMAP2 SOCS1 SORL1 SPOCK2 SPTAN1 SRGN SRM SRP19 SSBP4 STAT1 STING1 STK10 SUN2 SYNE1 SYTL3 TAGAP TAGLN2 TAPBP TCF7 TESPA1 TGFBR3 TIGIT TLE5 TMSB4X TNFAIP3 TRABD2A TRAF3IP3 TUBA1A TUBA4A UBALD2 UCP2 USP9Y UTY VAMP2 WDR83OS YBX3 ZFP36 ZFP36L1 ZNF683
Column: 41467_2026_70466_MOESM4_ESM.xlsx-Fig_1d-DEG_Tcells_AS_vs_HC

Paper: PMC13103307
